Gene lists read by software from the paper's tables and supplementary files (Rummagene). Names were converted to human gene symbols, whatever the organism studied; row order is not kept.

Genes (22): PES1 NEDD4L NDE1 RPL27A UQCRC2 XPO1 UBL4A MCHR1 FAS ELP1 CD40LG PGM2 NR1I4 ZNF410 USO1 ARFIP2 ADH6 BDH1 PEX19 LSP1 CD5 ACO1
Column: pone.0075320.nxml--Unnamed_1
Caption: we use the 53 proteins for which R 2 ≥ 0.367 to predict growth (**Table 2**)  Proteins with R 2 >0.367 used in the proteomic growth modelSSA1HSP82SSE1STI1SSA2HSC82AHP1NCE103PGM2SIS1KAR2CPR6ENO2NOP7YDJ1HSP60HSP104OLE1APA1SSC1PEX19IKI3PGK1TMA22BAT1USO1ACO1ATP1CPR1LSP1ALD6EFB1NDE1CRM1CAR2ADH6MDY2RPL27AYEF3LEU1QCR2RSP5HCH1ERG3LSC2POR1BDH1AHA1FAS1GND1IMD3AAH1SLC1

Paper: PMC3783400
